Source: Rummagene, which extracts columns of genes from supplementary tables. Genes are given as human symbols even where the study used another organism, and not in the table's order.

Genes (5): IDH2, MYC, IDH1, L2HGDH, PHGDH
Column: oncoscience-02-0483.nxml--Enzyme
Caption: context of glioma, the presence of IDH mutation confers a better prognosis for patients [2**1**]  Oncometabolite-related enzymes and associated tumor typesIDH1IDH2PHGDHMYCL2HGDH

Paper: PMC4468334
